Paper: PMC9252851
Source: Rummagene, which extracts columns of genes from supplementary tables. Genes are given as human symbols even where the study used another organism, and not in the table's order.

Column: JIR2022-7280977.nxml--Abbreviations
Caption: The overview of all hub genes, including the function and introduction, was shown in **Table 2**  Information on the 9 hub genesRRM2BCASC3SF3A1IPO5BBS10ATRXWRNPARP1RANBP6
Genes (9): ATRX BBS10 CASC3 IPO5 PARP1 RANBP6 RRM2B SF3A1 WRN
